Paper: PMC7278448
Gene lists read by software from the paper's tables and supplementary files (Rummagene). Names were converted to human gene symbols, whatever the organism studied; row order is not kept.

Column: animals-10-00903.nxml--Year_of_Study
Genes (5): A4GALT, MTR, NR3C2, PPP1R3A, PROZ
